Paper: PMC2995726 (part 2 of 2)
Gene lists read by software from the paper's tables and supplementary files (Rummagene). Names were converted to human gene symbols, whatever the organism studied; row order is not kept.

Column: pone.0014176.s002.xls-CON-RRMS-p-value
Caption: their corresponding clustered heatmaps, while detailed listings are provided in supporting information Table S1, **Table S2**  Signatures Control - RRMS and Control - SPMS. For each signature, the probe Ids, expression values, heatmap, hitting set annotation, and gene annotations are given.(1.88 MB XLS)  Click here for additional data file
Genes (188): ABCB6, ABCC4, ABCF3, ABI1, ACSL4, ADAM17, AGO4, ALDH5A1, ANKRD40, APOOL, ARPC5, ATP5ME, ATP5MK, AVPI1, BID, BNIP3L, BOLA2, CA2, CASP8, CCKAR, CD3D, CDC34, CDKN1B, COMMD4, CRABP2, CTIF, CWC15, CYP11A1, DNAJA4, DNAJB14, DNAJC7, DNTTIP1, DRG1, EID2, EIF1B, ELP2, EPC1, ESAM, EWSR1, EXOSC1, F13A1, F2RL1, FBXO33, FCER1A, FCER1G, FRAT1, GFI1B, GNAL, GNL2, GSTT1, H4C3, H4C8, HFE, HIPK2, HLA-DQB1, HLX, HMGN2, IFT27, ILF2, IRF5, ITPRIP, KDM5C, KIAA0319, KRAS, LIMS1, LPIN2, LRSAM1, LSM11, LYL1, LZTFL1, MAP1LC3B, MAP7, MBNL3, METTL16, MMD, MRPL33, MRPL39, MRPS17, MRPS22, MSL3, MTPN, MXI1, NAF1, NCOA4, NDUFA9, NDUFS3, NF1, NGDN, NR2C2, NUAK2, NUDT13, NUMB, OLA1, OPA3, ORM1, ORMDL3, PCTP, PDCL, PEF1, PJA2, POC1B, PPP1R3D, PPP3R1, PPP5C, PPP6R2, PTPRN, RAB31, RAB7A, RAC2, RALB, RAP2B, RARS1, RASSF2, RBBP6, RCAN2, RHOA, RNF139, RNF141, RPA4, RPF2, RPL12, RPL24, RPS10, RPS14, RPS21, RPS6KA3, SAP130, SARNP, SCFD1, SCYL1, SEC11A, SEC14L1, SELL, SH3BGRL, SIGLEC10, SIRPA, SKA2, SLC10A2, SLC6A15, SNRK, SNRNP40, SNRPB2, SNRPD2, SNX33, SOD1, SOSTDC1, SPATA2L, SSB, SSH2, STAR, STXBP5, TACC3, TAF1B, TAGLN2, TALDO1, TIMM22, TLR7, TMEM11, TNFRSF8, TNIP1, TOMM7, TRA2A, TRAPPC4, TRIM39, TRIM69, TSC22D1, TTC1, TUBB1, U2SURP, UBAP1, UBE3B, UPF3B, UPK1A, USF3, USP38, USP45, USP6NL, VDR, VIPR1, WASF3, WBP2, WDR74, WIPI2, YPEL3, ZFP36L1, ZNF346, ZNF45, ZNF740

Column: pone.0014176.s002.xls-CON-RRMS-Unnamed_175
Genes (197): ABCB6, ABCC4, ABCF3, ABI1, ACSL4, ADAM17, AGO4, ALDH5A1, ANKRD40, APOOL, ARPC5, ATP5ME, ATP5MK, AVPI1, BID, BNIP3L, BOLA2, CA2, CARNMT1, CASP8, CCDC167, CCKAR, CD3D, CDC34, CDKN1B, COMMD4, CRABP2, CTIF, CWC15, CYP11A1, DNAJA4, DNAJB14, DNAJC7, DNTTIP1, DRG1, EID2, EIF1B, ELP2, EPC1, ESAM, EWSR1, EXOSC1, F13A1, F2RL1, FBXO11, FBXO33, FCER1A, FCER1G, FRAT1, GFI1B, GNAL, GNL2, GSTT1, H4C3, H4C8, HFE, HIPK2, HLA-DQB1, HLX, HMGN2, IFT27, IFT46, ILF2, IRF5, ITPRIP, KDM5C, KIAA0319, KRAS, LPIN2, LRSAM1, LSM11, LYL1, LZTFL1, MAP1LC3B, MAP7, MBNL3, METTL16, MMD, MRPL33, MRPL39, MRPS17, MRPS22, MSL3, MTPN, MXI1, NAF1, NCOA4, NDUFA9, NDUFAF7, NDUFS3, NF1, NGDN, NR2C2, NUAK2, NUDT13, NUMB, OLA1, OPA3, ORM1, ORMDL3, PBDC1, PCTP, PDCL, PEF1, PGGT1B, PJA2, PLGRKT, POC1B, PPP1R3D, PPP3R1, PPP5C, PPP6R2, PTPRN, RAB31, RAB7A, RAC2, RALB, RAP2B, RARS1, RASSF2, RBBP6, RCAN2, RHOA, RNF139, RNF141, ROMO1, RPA4, RPF2, RPL12, RPL24, RPS10, RPS14, RPS21, RPS6KA3, SAP130, SARNP, SCFD1, SCYL1, SEC11A, SEC14L1, SELL, SH3BGRL, SIGLEC10, SIRPA, SKA2, SLC10A2, SLC6A15, SNRK, SNRNP40, SNRPB2, SNRPD2, SNX33, SOD1, SOSTDC1, SPATA2L, SSB, SSH2, STAR, STXBP5, TACC3, TAF1B, TAGLN2, TALDO1, TIMM22, TLR7, TMEM11, TMEM258, TNFRSF8, TNIP1, TOMM7, TRA2A, TRAPPC4, TRIM39, TRIM69, TSC22D1, TTC1, TUBB1, U2SURP, UBAP1, UBE3B, UPF3B, UPK1A, USF3, USP38, USP45, USP6NL, VDR, VIPR1, WASF3, WBP2, WDR74, WIPI2, YPEL3, ZFP36L1, ZNF346, ZNF45, ZNF740

Column: pone.0014176.s002.xls-CON-SPMS-p-value
Genes (73): ALPK2, ARHGEF25, ARPC4, BCL2L11, BID, CDO1, CENPH, CHPF, CYP2D6, DDB1, DLEC1, DUSP2, ESRP2, FADS1, FCGR1A, FXYD7, GDAP1L1, GLI4, GSK3A, GUK1, H2BC5, H4C8, HADHB, HERC2, HIP1, HUWE1, IL1RN, IL4R, KBTBD6, KRR1, LCP1, LETM2, LINGO2, LMBRD2, LRRFIP2, LSM11, LYPD2, MDP1, MRPL1, MYSM1, NAP1L4, NFE2, NIPAL1, OAZ3, PARP2, PCDHGA10, PCNX1, PCTP, PDE8A, PEX11A, PLA2G10, PPM1D, PTCRA, PTPN1, RAB7A, RAC2, RETREG3, RPRD2, RUNDC3A, S100A12, SDSL, SLC6A6, SPATA7, SSRP1, STN1, TBC1D9, TNFRSF9, TRIOBP, TUBA1A, UFSP2, ZFYVE21, ZNF264, ZNF76

Column: pone.0014176.s002.xls-CON-SPMS-Unnamed_146
Genes (77): ALPK2, ARHGEF25, ARK2N, ARPC4, BCL2L11, BID, C12orf43, CDO1, CENPH, CHPF, CYP2D6, DDB1, DLEC1, DUSP2, ESRP2, FADS1, FCGR1A, FXYD7, GDAP1L1, GLI4, GSK3A, GUK1, H2BC5, H4C8, HADHB, HERC2, HIP1, HUWE1, IL1RN, IL4R, KBTBD6, KRR1, LCP1, LETM2, LINGO2, LMBRD2, LRRFIP2, LSM11, LYPD2, MDP1, MRPL1, MYSM1, NAP1L4, NFE2, NIPAL1, NMRK1, OAZ3, PARP2, PCDHGC3, PCNX1, PCTP, PDE8A, PEX11A, PLA2G10, PPM1D, PTCRA, PTPN1, RAB7A, RAC2, RETREG3, RPRD2, RUNDC3A, S100A12, SDSL, SLC6A6, SPATA7, SSRP1, STN1, TBC1D9, TEX55, TNFRSF9, TRIOBP, TUBA1A, UFSP2, ZFYVE21, ZNF264, ZNF76

Column: pone.0014176.s003.xls-CON-PPMS-p-value
Caption: heatmaps, while detailed listings are provided in supporting information Table S1, Table S2 and **Table S3**  Signatures Control - PPMS, PPMS - SPMS, RRMS - PPMS and RRMS - SPMS. For each signature, the probe Ids, expression values, heatmap, hitting set annotation, and gene annotations are given.(2.27 MB XLS)  Click here for additional data file
Genes (154): AAMP, ADIPOR1, ALDH4A1, ALPL, AMDHD2, ANK3, AP1S1, ARF1, ASTN2, BIK, BPGM, BRD7, CAVIN3, CCDC61, CCNB1IP1, CCNI, CD52, CDC42, CHPF, CHSY1, CLEC12A, CNPY4, COMMD6, CREBBP, CTNNA1, CXCL10, DNAJA4, DNAJC7, DPM3, DSTYK, DTNBP1, E2F2, E2F4, EGR3, EID2, EIF1B, EIF4EBP2, ERH, FABP5, FBXW8, FCGR2A, FOXO3, GIGYF2, GNL3, GRK3, GSPT1, HADHB, HBG1, HBG2, HEATR3, HERC1, HINT2, HNRNPA0, ICAM3, IP6K1, KLF13, KLF6, KRT1, LITAF, LNPK, LPCAT1, LRRC25, MAP1LC3B, MAP4K4, MARF1, MFAP1, MKRN1, MNDA, MRPL23, MRPL27, MRPL39, MRPS22, MRPS23, MS4A6A, MSI2, MYADM, MYL5, NCOA1, NCOA4, NFE2, NOXA1, NUDT2, ODAD4, OR2T33, OVGP1, PCBP2, PCTP, PDCD2, PDSS1, PI16, PIM1, POC1B, PPM1D, PPP3R1, PPP6R2, PRKD3, PRUNE1, PSMB7, PSMF1, PTBP3, PYM1, RAC2, RAP1GAP, RBBP6, RCSD1, RHCE, RHD, RIMS1, RNASE2, RNF123, RNF139, RPA1, RPAIN, RPL27, RPL35, RPL39, RPLP0, RPS14, RPS15A, RPS5, RRP7A, SCRN1, SECTM1, SERTAD2, SHOC2, SLC25A39, SLC25A53, SLF1, SPHKAP, SPRY2, TATDN3, TEAD2, TENM2, TGFBR2, TGM2, TMC7, TMED9, TMEM42, TMOD1, TNIP1, TRIB1, TSG101, TTC28, TUBA1A, VIPR1, VPS4B, WDR26, WLS, XPR1, YBX3, YPEL2, ZNF106, ZRANB1, ZXDA

Column: pone.0014176.s003.xls-CON-PPMS-Unnamed_189
Genes (163): AAMP, ACTL10, ADIPOR1, ALDH4A1, ALPL, AMDHD2, ANK3, AP1S1, ARF1, ASTN2, BIK, BPGM, BRD7, C6orf89, CAVIN3, CCDC61, CCNB1IP1, CCNI, CD52, CDC42, CHPF, CHSY1, CLEC12A, CNPY4, COA6, COMMD6, CREBBP, CTNNA1, CXCL10, DNAJA4, DNAJC7, DPM3, DSTYK, DTNBP1, E2F2, E2F4, EGR3, EID2, EIF1B, EIF4EBP2, ERH, FABP5, FBXW8, FCGR2A, FOXO3, GID4, GIGYF2, GNL3, GRK3, GSPT1, HADHB, HBG1, HBG2, HEATR3, HERC1, HINT2, HNRNPA0, ICAM3, IP6K1, KLF13, KLF6, KRT1, LITAF, LNPK, LPCAT1, LRCH3, LRRC25, MAP1LC3B, MAP4K4, MARF1, MFAP1, MKRN1, MNDA, MRPL23, MRPL27, MRPL39, MRPS22, MRPS23, MS4A6A, MSI2, MYADM, MYL5, NCOA1, NCOA4, NFE2, NOXA1, NUDT2, ODAD4, OR2T33, OVGP1, PCBP2, PCTP, PDCD2, PDSS1, PI16, PIM1, PIP4K2A, PITHD1, POC1B, PPM1D, PPP3R1, PPP6R2, PRKD3, PRUNE1, PSMB7, PSMF1, PTBP3, PYM1, RAC2, RAP1GAP, RBBP6, RCSD1, RHCE, RHD, RIMS1, RNASE2, RNF123, RNF139, RPA1, RPAIN, RPL27, RPL35, RPL35A, RPL39, RPLP0, RPS14, RPS15A, RPS5, SCRN1, SECTM1, SERTAD2, SHOC2, SLC25A39, SLC25A53, SLC35F6, SLF1, SPHKAP, SPRY2, TATDN3, TEAD2, TENM2, TGFBR2, TGM2, TMC7, TMED9, TMEM42, TMOD1, TNIP1, TRIB1, TSG101, TTC28, TUBA1A, UQCC2, VIPR1, VPS4B, WDR26, WLS, XPR1, YBX3, YPEL2, ZNF106, ZRANB1, ZXDA

Column: pone.0014176.s003.xls-PPMS-SPMS-Unnamed_146
Genes (42): AIFM3, ARHGAP19, ARHGAP32, B4GALT5, CA2, CD180, CFAP91, COX6B2, DLEC1, ECM2, FGB, GALK1, GPRIN3, GYS2, IFT52, KIF11, LRBA, LUC7L2, MAD2L1BP, MAST2, NECTIN1, NICN1, NXT2, OAS1, ORAI2, PAG1, PEX11A, PHPT1, PLA2G10, POLG, PTPRM, RANBP6, REPS2, RETREG3, RPS4Y1, SERPINC1, SMCO4, TNFRSF14, TOR1B, WDR26, ZNF623, ZNF777

Column: pone.0014176.s003.xls-RRMS-PPMS-p-value
Genes (59): ACTR3B, AKR1C4, ATP2B4, BPTF, CDK14, CEMP1, CHCHD3, COMMD4, CUEDC2, CWC15, CXCL10, CYP26B1, DDX52, DNTTIP1, DUS1L, DYM, ENPP3, EXOSC1, FBXO33, FRAS1, GRK3, HSDL1, IFT81, IGFBP7, IVD, JCHAIN, KRTAP19-7, LILRB4, LMNA, LPL, LRFN3, MEIS1, MFAP1, MICA, MYL5, NBPF12, NLN, ORAI2, PIKFYVE, PPP5C, PUM1, RETSAT, RHCE, RHOA, SGPL1, SLC25A46, SLC36A4, SLC39A8, SLC45A3, SNX31, SUGT1, TMEM161A, TRAPPC8, USF3, WASF3, WNK3, WNT5B, ZNF672, ZNF827

Column: pone.0014176.s003.xls-RRMS-PPMS-Unnamed_178
Genes (63): ACTR3B, AKR1C4, ATP2B4, BPTF, CDK14, CEMP1, CHCHD3, COMMD4, CUEDC2, CWC15, CXCL10, CYP26B1, DDX52, DMAC1, DNTTIP1, DUS1L, DYM, ENPP3, EXOSC1, FBXO33, FRAS1, FUOM, GRK3, HLA-C, HSDL1, IFT81, IGFBP7, IVD, JCHAIN, KRTAP19-7, LILRB4, LMNA, LPL, LRFN3, MEIS1, MFAP1, MICA, MYL5, NLN, ORAI2, PIKFYVE, PPP5C, PUM1, RETSAT, RHCE, RHOA, SGPL1, SLC25A46, SLC36A4, SLC39A8, SLC45A3, SMCO4, SMPD4, SNX31, SUGT1, TMEM161A, TRAPPC8, USF3, WASF3, WNK3, WNT5B, ZNF672, ZNF827

Column: pone.0014176.s003.xls-RRMS-SPMS-Unnamed_138
Genes (40): CA2, CCT5, CD8A, CENPH, CEP41, CHRNB3, CST9, CYP2D6, DCPH1, DMKN, ESRP2, FAM76B, GLI4, GSK3A, IGHMBP2, KIAA0319, KIAA0753, KRTAP9-4, KRTCAP3, LINGO2, LRSAM1, LY96, MAP3K7CL, MEOX1, MMD, NIPAL1, ORC3, OSBPL6, PARD6B, PNLDC1, RAB8A, RCAN2, RETREG3, RHOA, SERPINC1, SLC25A19, TCAF2, TSPYL5, UBXN10, ZNF354A

Column: pone.0014176.s007.xls-Stars-Unnamed_1
Caption: the members of these stars and their correlation plots are given in supporting information **Table S7**  Members of high cardinality stars. Complete member listing of all 39 high cardinality stars.(0.29 MB XLS)  Click here for additional data file
Genes (975): AARS1, AARSD1, ABCB10, ABCF1, ABI1, ABI3, ACAP2, ACAP3, ACAT1, ACKR1, ACSL4, ACSS2, ACTB, ACTN1, ACTR6, AGGF1, AGL, AIFM1, AIRE, AK1, AK2, AKNA, AKR1A1, AKR1C3, ALCAM, ALDH9A1, ALDOA, ALG12, ALG13, ALG9, AMD1, ANAPC10, ANAPC11, ANG, ANKRD11, ANKRD12, ANKRD17, ANKRD36B, ANKRD44, ANKZF1, ANP32A, AP2A1, AP3D1, APEH, APOBEC3C, ARAP1, ARCN1, ARFGAP1, ARGLU1, ARHGAP11A, ARHGAP17, ARHGAP30, ARL6IP5, ARMC10, ARMC8, ARMCX6, ARPC1B, ARPC2, ARPC3, ARPC4, ARRDC3, ASGR1, ASPM, ASTE1, ATF5, ATG10, ATG16L1, ATG16L2, ATG2A, ATG5, ATL3, ATN1, ATP5ME, ATP5PD, ATP6V1G1, ATP8B4, AZIN1, B2M, B3GNT2, BATF3, BCL9L, BCLAF1, BIRC2, BIRC3, BLOC1S1, BLOC1S6, BLVRA, BLVRB, BLZF1, BMP8B, BMPR2, BNIP2, BOLA2, BRAP, BRD1, BRD8, BRF1, BRIX1, C1GALT1C1, C1QL1, C2CD5, C5AR1, CAMLG, CAPN1, CAPRIN2, CAPZA2, CARD11, CARMIL2, CATSPER1, CATSPER2, CBS, CCDC25, CCDC28B, CCDC91, CCDC92, CCM2, CCNH, CCR10, CD302, CD3D, CD48, CD69, CD86, CDAN1, CDC37, CDC42, CDC5L, CDKAL1, CDKN1A, CEBPZ, CENPQ, CEP85, CFAP74, CFLAR, CGGBP1, CGRRF1, CHCHD2, CHD1, CHD4, CHM, CHMP1A, CHRNA5, CIAO2B, CITED4, CKAP5, CKS1B, CKS2, CLASP1, CLCF1, CLDN15, CLDN9, CLEC4A, CLK2, CLK4, CLPTM1L, CLSTN1, CMKLR2, CMPK1, CMTM4, CMTM6, CNGB1, CNIH4, COG2, COMMD10, COMMD3, COMMD6, COPA, COPB1, COPS4, COPS8, COQ5, COX19, COX4I1, COX5A, COX6A1, COX7A2, COX7B, COXFA4, CPD, CPSF4, CR1, CRAT, CREB3L2, CREG1, CRNN, CROCC, CRTAP, CRY2, CSRP1, CT45A1, CTNNB1, CTNNBL1, CTSL, CXCR2, CXCR4, CXXC1, CYB5A, CYFIP2, D2HGDH, DAAM1, DCUN1D5, DDX23, DDX24, DDX50, DEK, DENND6B, DENR, DERPC, DHRS4L2, DHX37, DHX8, DLAT, DLC1, DMAC2L, DMTF1, DMXL2, DNAH5, DNAJA2, DNAJB11, DNMT1, DOCK11, DOCK2, DOCK9, DOK4, DPAGT1, DPM1, DPP7, DPP9, DPY19L1, DR1, DRAM2, DSE, DTWD2, DUSP6, DUT, DVL3, DYNLL1, DYNLL2, DYNLT1, DYNLT3, DYRK4, ECHDC2, EED, EEF1A1, EEF1D, EEF1E1, EEF2, EFTUD2, EIF2AK4, ELAVL3, ELL, ELOA, ELOVL6, EMG1, ENO2, ENOPH1, EPB42, EPHA8, ERH, ERP29, ESYT1, ESYT2, ETS1, ETV3L, EVI2A, EVI5, EVL, EXOC7, EZR, FAM111A, FAM120A, FAM120B, FAM156A, FAM24B, FAM91A1, FASN, FAU, FBXL5, FBXO16, FBXO28, FBXO30, FBXO4, FIZ1, FKBP15, FLII, FLOT1, FLYWCH1, FNBP4, FOS, FOXN2, FOXP1, FPR2, FRMD6, FSTL4, FTO, FUCA2, FURIN, FUT6, FXN, FXR2, FYN, G6PD, GABPA, GAPVD1, GATA3, GBP3, GCNA, GCNT1, GEMIN4, GGT1, GHDC, GIMAP2, GIMAP5, GMFB, GMFG, GMIP, GNAQ, GNB2, GNL3, GOSR2, GPER1, GPN1, GPR101, GRAP2, GRIPAP1, GRK6, GSDMB, GSE1, GSTO1, GTF2F1, GTPBP6, GYG1, GZMA, H1-0, H1-1, H2AC6, HACD4, HACL1, HAT1, HAUS2, HBD, HBS1L, HCAR2, HDAC1, HEATR1, HERC3, HERPUD1, HIF3A, HINT1, HIRIP3, HM13, HNMT, HNRNPC, HNRNPD, HNRNPH2, HNRNPM, HNRNPR, HNRNPU, HOMER2, HOXA6, HOXB1, HSF2, HSPA14, HSPA1L, IAH1, IBTK, ICA1, ICA1L, ICAM3, IDH1, IDI1, IER3IP1, IKBKB, IL17RD, IL2RB, ILF2, INO80E, INSIG1, INSR, INTS3, INTS9, IP6K1, IQSEC1, IRAK3, IRF2BP1, ISLR, ITGAE, ITM2A, ITPR3, JADE2, JAK1, JARID2, JMJD4, JPH1, KARS1, KBTBD2, KCND3, KCNMA1, KCTD3, KDM6B, KHNYN, KIAA0408, KIAA1191, KIF11, KLF10, KLHL26, KLHL8, KMT2C, KPNA3, KPNB1, KRT3, KRTAP19-6, KRTAP4-7, KRTCAP2, KYNU, LAMP1, LAMTOR3, LBR, LCK, LEMD3, LEP, LGALSL, LILRA1, LILRB3, LMOD3, LPAR2, LRR1, LSM1, LSM6, LSP1, LTBP3, LTBP4, LY86, LY96, LYN, LYPLA1, LYRM2, LYRM4, LYZ, LZTR1, MAD2L1BP, MAEA, MAGT1, MAN1B1, MANBA, MANF, MAP2K6, MAP4K1, MAP4K5, MAPK13, MAPK3, MAPK6, MAPKAP1, MAPKAPK5, MAPRE1, MAPRE2, MBD1, MBD6, MBNL2, MBTD1, MCL1, MCM3, MCM3AP, MCOLN2, MCUB, MDH1, MDH2, MDM4, ME2, MED12, MED21, MED23, MEPCE, METTL13, METTL17, METTL9, MFNG, MGMT, MGST1, MICU2, MIGA1, MINDY2, MITD1, MIX23, MKLN1, MLKL, MLLT6, MLPH, MNDA, MOB4, MPEG1, MRM3, MRPL13, MRPL14, MRPL21, MRPL24, MRPL27, MRPL3, MRPL33, MRPL36, MRPL38, MRPL47, MRPL48, MRPL49, MRPL52, MRPL55, MRPL57, MRPS12, MRPS18A, MRPS22, MRPS23, MRPS24, MRPS28, MS4A7, MTF1, MTOR, MYNN, MYO1F, MYO9B, MZF1, N4BP1, NAA38, NAP1L1, NARS1, NAT10, NBEAL2, NCK2, NDFIP1, NDRG1, NDUFA8, NDUFAB1, NDUFAF2, NDUFB2, NDUFB3, NDUFB7, NDUFV2, NEK8, NELFB, NETO2, NFYB, NIBAN1, NIPSNAP2, NKX1-2, NLRP8, NMD3, NME2, NME3, NOC3L, NOL11, NOL6, NOM1, NOMO3, NRIP2, NSD1, NSD3, NUBPL, NUDC, NUDT21, NUP62, NUSAP1, NXT2, OCIAD1, OCIAD2, ODAD4, OGFRL1, OMA1, OR10Q1, OR11A1, OR4C13, OR51S1, ORAI1, ORAI3, ORC6, OSBPL11, OSBPL3, OSBPL9, OXR1, PAN2, PAPOLA, PARK7, PARN, PAX7, PCDHB9, PCED1B, PCMTD1, PCMTD2, PCNX3, PCSK7, PCTP, PDCD10, PDCD6IP, PDIK1L, PELI1, PFKL, PFKP, PGAM1, PGAP3, PGD, PGM2, PHB1, PHF21A, PHF5A, PIGO, PIGY, PIK3CD, PIK3CG, PIK3R5, PIP4P1, PISD, PJA1, PJA2, PLA2G2D, PLA2G4B, PLAAT3, PLEKHF2, PLEKHO2, PLIN5, PLRG1, PLXNC1, PMPCA, PMS1, PNPLA2, PNPLA8, PNRC2, POGK, POLE4, POLR3K, POLRMT, POM121, POPDC2, PPA2, PPIE, PPM1A, PPM1B, PPM1D, PPP1CB, PPP1CC, PPP1R11, PPP1R7, PPT2, PRDX3, PRIM1, PRKAA1, PRKAB2, PRKAR2B, PRKCH, PRKX, PRMT5, PROK2, PRP4K, PRPH, PRRC1, PRRC2C, PSMA4, PSMA6, PSMB6, PSMB7, PSMC2, PSMC5, PTGR2, PTPRN, PUDP, PUF60, PVRIG, R3HCC1, RAB11FIP2, RAB13, RAB18, RAB5C, RABEP1, RAD1, RAD51, RANGAP1, RAP1B, RASSF5, RASSF6, RAX2, RB1CC1, RBBP8, RBL2, RBM12, RBM14, RBM15B, RBM25, RBM4, RBM4B, RBMX, RCAN2, RCN1, REEP5, REXO4, RFX4, RHBDL2, RHOC, RLF, RNF113A, RNF126, RNF181, RNF41, RNMT, RNPC3, RP1L1, RPL17, RPL23, RPL24, RPL27, RPL35, RPL35A, RPL4, RPL41, RPL6, RPL7L1, RPL9, RPP21, RPS10, RPS14, RPS15A, RPS17, RPS18, RPS19BP1, RPS2, RPS21, RPS25, RPS27L, RPS3, RPS3A, RPS6KB1, RPUSD2, RRAGB, RTN2, RUNDC1, RUNX1, RWDD1, RWDD4, SACM1L, SAFB, SAMSN1, SAP30, SAR1B, SCAF1, SCAMP1, SCAMP3, SCOC, SCRT1, SCYL2, SEC11A, SEC61A1, SELENOT, SEPTIN9, SERPINB9, SETD1A, SF3A3, SF3B3, SF3B6, SFSWAP, SGSM2, SHKBP1, SHROOM4, SIN3A, SIPA1L2, SIPA1L3, SIVA1, SKIC2, SKIC8, SLC22A4, SLC25A24, SLC2A8, SLC37A4, SLC38A6, SLC4A5, SLC75A1, SLMAP, SMC4, SMG1, SNAPC1, SNAPC3, SNRK, SNRNP70, SNRPD2, SNURF, SNW1, SNX14, SNX4, SON, SOX13, SPAG7, SPCS1, SPCS3, SPG21, SPG7, SPHK2, SPOCK2, SREBF1, SRP68, SRP9, SRRT, SS18, SS18L1, SS18L2, SSR1, SSTR2, ST13, ST3GAL1, STAG1, STAG2, STARD3NL, STAT3, STAU2, STIM1, STK17B, STK26, STK33, STK38L, STRAP, STRIP2, STRN4, SUB1, SUCLA2, SUGP2, SYAP1, SYMPK, SYT11, SYTL4, TAF1C, TAF4, TAPBP, TAX1BP1, TBC1D3G, TCIRG1, TDP1, TDRD1, TENT2, TFCP2, TGM2, TIAL1, TIMM23, TIMP2, TINF2, TIPARP, TLR1, TM9SF1, TMCO1, TMCO5A, TMED3, TMED5, TMEM102, TMEM120A, TMEM126A, TMEM126B, TMEM135, TMEM14B, TMEM156, TMEM167A, TMEM43, TMEM63A, TMPRSS9, TNFAIP2, TNFAIP8, TNFSF13, TNFSF15, TNNI1, TNS1, TOLLIP, TOMM7, TOPBP1, TP53BP1, TPT1, TRAPPC2B, TRAPPC6A, TRAPPC6B, TRIM28, TRIM33, TRIM8, TRMT1, TSC22D4, TSPAN17, TTC31, TTC4, TTC7B, TTLL11, TTYH3, TUBA1C, TUBD1, TULP4, TUSC2, TWSG1, TXLNA, TXN, TXNDC17, TXNDC9, TXNRD1, TYK2, TYW1, UBC, UBE2A, UBE2D3, UBE2E2, UBLCP1, UBXN2A, UPF1, UQCRQ, URGCP, USO1, USP1, USP15, USP3, USP34, USP35, USP39, USP49, USP5, VAMP7, VAMP8, VAPA, VEGFB, VPS16, VPS18, VPS29, VPS36, VTA1, WASF2, WBP4, WDR12, WDR33, WDR59, WDR6, WDTC1, WIPF1, WSB1, WTAP, XKR8, XPNPEP2, XRCC2, YJU2B, YRDC, YTHDF3, ZBED5, ZBTB33, ZBTB49, ZC3H18, ZCCHC17, ZDHHC17, ZDHHC2, ZFP36L2, ZFP42, ZKSCAN4, ZNF14, ZNF2, ZNF22, ZNF223, ZNF254, ZNF281, ZNF282, ZNF32, ZNF385C, ZNF471, ZNF483, ZNF518A, ZNF519, ZNF526, ZNF532, ZNF557, ZNF577, ZNF580, ZNF609, ZNF682, ZNF717, ZNF721, ZNF763, ZNF773, ZNF831, ZNHIT3, ZSWIM1, ZZEF1, ZZZ3
